Paper: PMC11480351
Source: Rummagene, which extracts columns of genes from supplementary tables. Genes are given as human symbols even where the study used another organism, and not in the table's order.

Column: 44318_2024_206_MOESM5_ESM.xlsx-IMR5_ACBI1_24h_ADRN_SIGNATURE-Unnamed_1
Genes (346): ABCA3, ABCB1, ABLIM1, ACOT7, ACTL6B, ACVR1B, ADAM22, ADCYAP1R1, ADGRB3, AGTPBP1, AHSA1, AKAP1, AKAP12, ALK, ANK2, ANKRD46, ANP32A, AP1S2, ARHGEF7, ARK2C, ARL6IP1, ASCL1, ASRGL1, ATCAY, ATL1, ATP6V0E2, ATP6V1B2, AUTS2, BEND4, BEX1, BEX2, BIRC5, BMP7, BMPR1B, C14orf132, CACNA1B, CACNA2D2, CADM1, CAMSAP1, CCDC167, CCND1, CCNI, CCP110, CCSAP, CD200, CDC42EP3, CDCA5, CDKN2C, CDKN3, CELF2, CENPU, CENPV, CEP15, CEP44, CERK, CETN3, CHGA, CHGB, CHML, CHRNA3, CKB, CLASP2, CLGN, CRMP1, CSE1L, CXADR, CXCR4, CYFIP2, CYGB, DACH1, DAPK1, DBH, DCX, DDC, DDX39A, DIABLO, DKK1, DLK1, DNAJB1, DNAJC6, DNAJC9, DNER, DPYSL2, DPYSL3, DPYSL5, DTD1, DUSP4, EEF1A2, EIF1B, ELAVL2, ELAVL3, ELAVL4, EML4, EML6, ENDOG, ENO2, ESRRG, EVL, EXOC5, EYA1, FAM107B, FAM163A, FAM167A, FAM169A, FAM171B, FAXC, FBLL1, FBXO8, FEV, FHOD3, FIGNL1, FKBP1B, FKBP4, FOXM1, FOXO3, FSD1, FZD3, GABRB3, GAL, GAP43, GATA2, GATA3, GCH1, GDAP1, GDAP1L1, GDI1, GDPD1, GGCT, GGH, GLCCI1, GLDC, GLRX, GMNN, GNB1, GNG4, GPR27, GRB10, GRIA2, HAND1, HES6, HEY1, HK2, HMGA1, HNRNPA0, HS6ST2, ICA1, IGFBPL1, IGSF3, INA, INO80C, INSM1, INSM2, IRS2, ISL1, KDM1A, KIDINS220, KIF15, KIF1A, KIF21A, KIF2A, KIF5C, KLC1, KLF13, KLF7, KLHL13, KLHL23, KNSTRN, L1CAM, LEPROTL1, LIN28B, LMO3, LRRTM2, LSM3, LSM4, LYN, MAGI3, MANEAL, MAP1B, MAP2, MAP6, MAPK8, MAPT, MCM2, MCM6, MCM7, MMD, MRPL48, MSH6, MSI2, MTCL1, MXI1, MYBL2, MYEF2, MYO5A, MYRIP, NALF1, NANOS1, NAP1L5, NAPB, NARS2, NBEA, NCAM1, NCAN, NCOA7, NCS1, NEFL, NEFM, NELFCD, NELL2, NET1, NFIL3, NGRN, NICOL1, NMNAT2, NNAT, NOL4, NPTX2, NRCAM, NRSN1, NSG1, NUDT11, NUF2, NUSAP1, OLA1, OLFM1, PARP6, PBK, PBX3, PDK1, PEG3, PHF21B, PHOX2A, PHOX2B, PHPT1, PHYHIPL, PIK3R1, PKIA, PLPPR5, PNMA2, POLB, POPDC3, PPM1E, PPP2R3C, PRC1, PRCD, PRIM1, PRPH, PRSS12, PRSS3, PTS, QDPR, RAB33A, RAB6B, RALGDS, RANBP1, RBBP8, RBMS3, REC8, REEP1, RET, RFC4, RGS17, RGS5, RIMBP2, RIMS3, RNF144A, RNF150, RNF157, RNFT2, RPS6KA2, RRM2, RTN1, RTN2, RUFY3, RUNDC3A, RUNDC3B, SATB1, SBK1, SCAMP5, SCG2, SCG3, SCN3A, SEC11C, SERP2, SETD7, SHC3, SHD, SIX3, SLC10A4, SLC35G2, SLIT1, SLIT3, SNAP25, SNAP91, SOX11, ST3GAL6, STMN4, STRA6, STXBP1, SV2C, SYNPO2, SYT1, SYT4, TACC2, TAGLN3, TBC1D30, TBPL1, TCEAL7, TDG, TENM4, TFAP2B, TH, THSD7A, TIAM1, TMEM108, TMEM178B, TMEM97, TMOD1, TMOD2, TMTC4, TOX2, TRAP1, TSPAN13, TSPAN7, TTC8, TUB, TUBB2A, TUBB2B, TUBB3, TUBB4B, UBE2C, UBE2T, UCP2, UNC79, VRK1, ZFTA, ZNF195, ZNF22, ZNF24, ZNF512, ZNF536, ZNF704, ZNF711, ZNF738, ZNF91, ZWILCH

Column: 44318_2024_206_MOESM5_ESM.xlsx-IMR5_siSMA4-5_48h_ADRN_SIGNATUR-Unnamed_1; 44318_2024_206_MOESM5_ESM.xlsx-IMR5_siSMA4-7_48h_ADRN_SIGNATUR-Unnamed_1
Genes (348): ABCA3, ABCB1, ABLIM1, ACOT7, ACTL6B, ACVR1B, ADAM22, ADCYAP1R1, ADGRB3, AGTPBP1, AHSA1, AKAP1, AKAP12, ALK, ANK2, ANKRD46, ANP32A, AP1S2, ARHGEF7, ARK2C, ARL6IP1, ASCL1, ASRGL1, ATCAY, ATL1, ATP6V0E2, ATP6V1B2, AUTS2, BEND4, BEX1, BEX2, BIRC5, BMPR1B, C14orf132, CACNA1B, CACNA2D2, CADM1, CAMSAP1, CCDC167, CCND1, CCNI, CCP110, CCSAP, CD200, CDC42EP3, CDCA5, CDKN2C, CDKN3, CELF2, CENPU, CENPV, CEP15, CEP44, CERK, CETN3, CHGA, CHGB, CHML, CHRNA3, CKB, CLASP2, CLGN, CRMP1, CSE1L, CXADR, CXCR4, CYFIP2, CYGB, DACH1, DAPK1, DBH, DCX, DDC, DDX39A, DIABLO, DKK1, DLK1, DNAJB1, DNAJC6, DNAJC9, DNER, DPYSL2, DPYSL3, DPYSL5, DTD1, DUSP4, EEF1A2, EIF1B, ELAVL2, ELAVL3, ELAVL4, EML4, EML6, ENDOG, ENO2, ESRRG, EVL, EXOC5, EYA1, FABP6, FAM107B, FAM163A, FAM167A, FAM169A, FAM171B, FAXC, FBLL1, FBXO8, FEV, FHOD3, FIGNL1, FKBP1B, FKBP4, FOXM1, FOXO3, FSD1, FZD3, GABRB3, GAL, GAP43, GATA2, GATA3, GCH1, GDAP1, GDAP1L1, GDI1, GDPD1, GGCT, GGH, GLCCI1, GLDC, GLRX, GMNN, GNB1, GNG4, GPR22, GPR27, GRB10, GRIA2, HAND1, HES6, HEY1, HK2, HMGA1, HNRNPA0, HS6ST2, ICA1, IGFBPL1, IGSF3, INA, INO80C, INSM1, INSM2, IRS2, ISL1, KDM1A, KIDINS220, KIF15, KIF1A, KIF21A, KIF2A, KIF5C, KLC1, KLF13, KLF7, KLHL13, KLHL23, KNSTRN, L1CAM, LEPROTL1, LIN28B, LMO3, LRRTM2, LSM3, LSM4, LYN, MAGI3, MANEAL, MAP1B, MAP2, MAP6, MAPK8, MAPT, MCM2, MCM6, MCM7, MMD, MRPL48, MSH6, MSI2, MTCL1, MXI1, MYBL2, MYEF2, MYO5A, MYRIP, NALF1, NANOS1, NAP1L5, NAPB, NARS2, NBEA, NCAM1, NCAN, NCOA7, NCS1, NEFL, NEFM, NELFCD, NELL2, NET1, NFIL3, NGRN, NICOL1, NMNAT2, NNAT, NOL4, NPTX2, NRCAM, NRSN1, NSG1, NUDT11, NUF2, NUSAP1, OLA1, OLFM1, PARP6, PBK, PBX3, PDK1, PEG3, PHF21B, PHOX2A, PHOX2B, PHPT1, PHYHIPL, PIK3R1, PKIA, PLPPR5, PNMA2, POLB, POPDC3, PPM1E, PPP2R3C, PRC1, PRCD, PRIM1, PRPH, PRSS12, PRSS3, PTS, QDPR, RAB33A, RAB6B, RALGDS, RANBP1, RBBP8, RBMS3, REC8, REEP1, RET, RFC4, RGS17, RGS5, RIMBP2, RIMS3, RNF144A, RNF150, RNF157, RNFT2, RPS6KA2, RRM2, RTN1, RTN2, RUFY3, RUNDC3A, RUNDC3B, SATB1, SBK1, SCAMP5, SCG2, SCG3, SCN3A, SEC11C, SERP2, SETD7, SHC3, SHD, SIX3, SLC10A4, SLC35G2, SLIT1, SLIT3, SNAP25, SNAP91, SOX11, ST3GAL6, STMN2, STMN4, STRA6, STXBP1, SV2C, SYNPO2, SYT1, SYT4, TACC2, TAGLN3, TBC1D30, TBPL1, TCEAL7, TDG, TENM4, TFAP2B, TH, THSD7A, TIAM1, TMEM108, TMEM178B, TMEM97, TMOD1, TMOD2, TMTC4, TOX2, TRAP1, TSPAN13, TSPAN7, TTC8, TUB, TUBB2A, TUBB2B, TUBB3, TUBB4B, UBE2C, UBE2T, UCP2, UNC79, VRK1, ZFTA, ZNF195, ZNF22, ZNF24, ZNF512, ZNF536, ZNF704, ZNF711, ZNF738, ZNF91, ZWILCH

Column: 44318_2024_206_MOESM5_ESM.xlsx-IMR32_ACBI1_24h_ADRN_SIGNATURE-Unnamed_1
Genes (350): ABCA3, ABLIM1, ACOT7, ACTL6B, ACVR1B, ADAM22, ADCYAP1R1, ADGRB3, AGTPBP1, AHSA1, AKAP1, AKAP12, ALK, ANK2, ANKRD46, ANP32A, AP1S2, ARHGEF7, ARK2C, ARL6IP1, ASCL1, ASRGL1, ATCAY, ATL1, ATP6V0E2, ATP6V1B2, AUTS2, BEND4, BEX1, BEX2, BIRC5, BMP7, BMPR1B, C14orf132, CACNA1B, CACNA2D2, CADM1, CAMSAP1, CCDC167, CCND1, CCNI, CCP110, CCSAP, CD200, CDC42EP3, CDCA5, CDKN2C, CDKN3, CELF2, CENPU, CENPV, CEP15, CEP44, CERK, CETN3, CHGA, CHGB, CHML, CHRNA3, CKB, CLASP2, CLGN, CRMP1, CSE1L, CXADR, CXCR4, CYFIP2, CYGB, DACH1, DAPK1, DBH, DCX, DDC, DDX39A, DIABLO, DKK1, DLK1, DNAJB1, DNAJC6, DNAJC9, DNER, DPYSL2, DPYSL3, DPYSL5, DTD1, DUSP4, EEF1A2, EIF1B, ELAVL2, ELAVL3, ELAVL4, EML4, EML6, ENDOG, ENO2, ESRRG, EVL, EXOC5, EYA1, FABP6, FAM107B, FAM163A, FAM167A, FAM169A, FAM171B, FAXC, FBLL1, FBXO8, FEV, FHOD3, FIGNL1, FKBP1B, FKBP4, FOXM1, FOXO3, FSD1, FZD3, GABRB3, GAL, GAP43, GATA2, GATA3, GCH1, GDAP1, GDAP1L1, GDI1, GDPD1, GGCT, GGH, GLCCI1, GLDC, GLRX, GMNN, GNB1, GNG4, GPR22, GPR27, GRB10, GRIA2, HAND1, HES6, HEY1, HK2, HMGA1, HNRNPA0, HS6ST2, ICA1, IGFBPL1, IGSF3, INA, INO80C, INSM1, INSM2, IRS2, ISL1, KDM1A, KIDINS220, KIF15, KIF1A, KIF21A, KIF2A, KIF5C, KLC1, KLF13, KLF7, KLHL13, KLHL23, KNSTRN, L1CAM, LEPROTL1, LIN28B, LMO3, LRRTM2, LSM3, LSM4, LYN, MAGI3, MANEAL, MAP1B, MAP2, MAP6, MAPK8, MAPT, MCM2, MCM6, MCM7, MMD, MRPL48, MSH6, MSI2, MTCL1, MXI1, MYBL2, MYEF2, MYO5A, MYRIP, NALF1, NANOS1, NAP1L5, NAPB, NARS2, NBEA, NCAM1, NCAN, NCOA7, NCS1, NEFL, NEFM, NELFCD, NELL2, NET1, NFIL3, NGRN, NICOL1, NMNAT2, NNAT, NOL4, NPTX2, NPY, NRCAM, NRSN1, NSG1, NUDT11, NUF2, NUSAP1, OLA1, OLFM1, PARP6, PBK, PBX3, PDK1, PEG3, PHF21B, PHOX2A, PHOX2B, PHPT1, PHYHIPL, PIK3R1, PKIA, PLPPR5, PNMA2, POLB, POPDC3, PPM1E, PPP1R9A, PPP2R3C, PRC1, PRCD, PRIM1, PRPH, PRSS12, PRSS3, PTS, QDPR, RAB33A, RAB6B, RALGDS, RANBP1, RBBP8, RBMS3, REC8, REEP1, RET, RFC4, RGS17, RGS5, RIMBP2, RIMS3, RNF144A, RNF150, RNF157, RNFT2, RPS6KA2, RRM2, RTN1, RTN2, RUFY3, RUNDC3A, RUNDC3B, SATB1, SBK1, SCAMP5, SCG2, SCG3, SCN3A, SEC11C, SERP2, SETD7, SHC3, SHD, SIX3, SLC10A4, SLC35G2, SLIT1, SLIT3, SNAP25, SNAP91, SOX11, ST3GAL6, STMN2, STMN4, STRA6, STXBP1, SV2C, SYNPO2, SYT1, SYT4, TACC2, TAGLN3, TBC1D30, TBPL1, TCEAL7, TDG, TENM4, TFAP2B, TH, THSD7A, TIAM1, TMEM108, TMEM178B, TMEM97, TMOD1, TMOD2, TMTC4, TOX2, TRAP1, TSPAN13, TSPAN7, TTC8, TUB, TUBB2A, TUBB2B, TUBB3, TUBB4B, UBE2C, UBE2T, UCP2, UNC79, VRK1, ZFTA, ZNF195, ZNF22, ZNF24, ZNF512, ZNF536, ZNF704, ZNF711, ZNF738, ZNF91, ZWILCH

Column: 44318_2024_206_MOESM8_ESM.xlsx-seurat_clusters_markers_top100-gene
Genes (881): ABLIM1, ACACA, ACAT2, ACTA2, ACTB, ACTG1, ADAM22, ADAMTS19, ADAMTS5, ADAMTS6, ADAMTS9, ADGRB3, ADGRL2, ADGRL3, AFF4, AGAP1, AHNAK, AKAP6, AKNAD1, ALCAM, ALK, ANAPC11, ANK2, ANKH, ANKHD1, ANKRD1, ANKRD40, ANKUB1, ANLN, ANO5, ANP32B, ANP32E, ANXA1, ANXA2, ANXA5, AOPEP, APOLD1, ARHGAP11A, ARHGAP11B, ARHGAP24, ARHGAP26, ARHGAP42, ARID4B, ARID5B, ARIH1, ARL6IP1, ARPC2, ARPC3, ARPC5, ASAP1, ASCL1, ASL, ASPM, ASPN, ATAD2, ATP1A1, ATP1B1, ATP2B1, ATP5F1E, ATP5MC1, ATP5MC2, ATP5MC3, ATP5ME, ATP5MF, ATP5MG, ATP5MK, ATP5PO, ATP6V0C, ATP6V1C2, ATP6V1G1, ATXN1, AURKA, AURKB, AUTS2, B2M, BAMBI, BANF1, BASP1, BCAS3, BCL11A, BCL2, BCL2L14, BEX1, BEX2, BEX4, BGN, BIRC5, BRIP1, BTF3, BTG1, BUB1, BUB1B, BUB3, C11orf96, C12orf75, C19orf53, C1QTNF4, C1orf56, C21orf58, C7, CACNA1B, CACNA1C, CACNA2D3, CADPS, CALCB, CALD1, CALM1, CALM2, CALN1, CALR, CAMK4, CAMKMT, CAPN7, CAPZA1, CAV3, CBLB, CBX1, CBX6, CCDC171, CCDC18, CCDC38, CCNA2, CCNB1, CCNB2, CCND1, CCNH, CCNI, CCSER1, CCT6A, CD24, CD63, CDC20, CDC25C, CDC27, CDC42, CDC42EP3, CDCA2, CDH11, CDK1, CDK19, CDKN3, CENPA, CENPE, CENPF, CENPP, CEP128, CEP55, CEP70, CFL1, CHCHD2, CHD2, CHD9, CHGA, CHN1, CHRM2, CHRM3, CHRNA3, CHRNA7, CHST11, CIRBP, CIT, CKAP2, CKAP2L, CKAP5, CKS1B, CKS2, CLASP2, CLMN, CLSTN2, CNTN4, CNTNAP2, CNTNAP5, COL14A1, COL21A1, COL3A1, COPRS, COPS9, CORIN, COX17, COX4I1, COX5A, COX6C, COX7A2, COX7B, COX7C, COX8A, COXFA4, CRABP2, CREB5, CRIP2, CRLF3, CSGALNACT1, CSMD1, CSMD2, CSRNP3, CSRP2, CSTPP1, CTBP1, CTNNA2, CTNNB1, CTSC, CTTN, CXADR, CXCR4, CYCS, CYP51A1, CYRIA, DACH1, DBF4, DBI, DCC, DCLK1, DCX, DDAH2, DDX6, DEK, DEPDC1, DEPDC1B, DHFR, DIAPH3, DICER1, DKK2, DLG2, DLGAP5, DMD, DNHD1, DNPH1, DOCK2, DOCK4, DOK6, DPP6, DSCAM, DSTN, DTL, DTNA, DTYMK, DUT, DYNLL1, EBF1, EBNA1BP2, EBP, ECM2, ECT2, EDF1, EEF1A1, EEF1B2, EEF1D, EEF1G, EEF2, EFNA5, EGFR, EGLN3, EIF1, EIF1B, EIF2S2, EIF2S3, EIF3E, EIF3F, EIF3K, EIF3L, EIF4A1, EIF4E, EIF4EBP1, EIF5A, ELAVL4, ELMO1, ELOB, EML5, ENDOG, ENOX1, ERBB4, ERI2, ESCO2, ESRRG, EYA4, EYS, FABP5, FAF1, FAM163A, FANCA, FANCC, FANCD2, FAU, FBL, FBN1, FBN2, FBXL2, FBXL7, FBXO11, FGF14, FHOD3, FILIP1L, FLRT2, FMNL2, FNDC3B, FOXC1, FOXP1, FRAS1, FRMD4A, FRY, FSTL1, FSTL4, FTH1, FTL, FUT9, G2E3, G3BP1, GABARAP, GADD45GIP1, GAL, GALM, GALNT13, GALNT17, GAP43, GAPDH, GARNL3, GAS2L3, GATA3, GDAP1L1, GNAS, GOLIM4, GPC6, GPHN, GPSM2, GPX4, GREB1, GRIA2, GRID2, GRIK2, GRK3, GRM7, GRM8, GSTP1, GTSE1, GULP1, H1-0, H1-2, H1-3, H1-4, H1-5, H2AC11, H2AC12, H2AC16, H2AC17, H2AC19, H2AC20, H2AC21, H2AC25, H2AC4, H2AC8, H2AX, H2AZ1, H2AZ2, H2BC13, H2BC18, H2BC9, H3-3B, H3C10, H3C2, H3C4, H3C7, H3C8, H4C3, H4C4, H4C8, H4C9, HDAC9, HEBP2, HIF1A, HINT1, HMGB1, HMGB2, HMGB3, HMGCS1, HMGN2, HMMR, HNRNPA0, HNRNPA1, HNRNPA2B1, HNRNPAB, HNRNPH1, HOXD10, HOXD11, HOXD3, HP1BP3, HS3ST4, HS6ST3, HSP90B1, HSPB1, HSPD1, HSPE1, ID3, IFITM2, IFITM3, IGF2BP3, IGFBP2, IGFBPL1, IL12RB2, IL7, IMMP2L, INA, INTS12, IQCJ-SCHIP1, IRX5, ISOC1, ITGA8, ITGA9, ITM2B, ITM2C, ITPR2, JAZF1, JPT1, JUN, JUND, KALRN, KAZN, KCND2, KCNH1, KCNH8, KCNIP4, KCNMA1, KCNMB2, KCNQ5, KCTD16, KHDRBS3, KIAA0586, KIF11, KIF14, KIF15, KIF18A, KIF18B, KIF20B, KIF23, KIF2C, KIF4A, KIF5A, KIF5B, KIFC1, KLHL13, KLHL28, KLHL29, KNL1, KNSTRN, KPNA2, KRT18, LAMTOR5, LARP6, LDHB, LGALS1, LHFPL2, LIMA1, LIN28B, LINGO2, LPP, LRBA, LRP1B, LRRC7, LRRC75A, LRRTM4, LSAMP, LSM12, LSM4, LSM7, LTBP1, LUM, MACROD2, MAD2L1, MAGI1, MAGI2, MAML2, MAML3, MAN2A1, MAOA, MAP1B, MAP1LC3A, MAP1LC3B, MAP2, MAP3K1, MAPK8IP1, MARCKS, MARCKSL1, MBD5, MCM3, MCM4, MCM7, MDK, MDM4, MEST, MGAT5, MIF, MIS18BP1, MKI67, MLLT11, MMP2, MMS22L, MRPL47, MRPL51, MXD3, MXRA7, MYCN, MYH10, MYL12A, MYL12B, MYL6, MYRIP, MYT1L, MZT1, MZT2B, NACA, NALF1, NASP, NAV3, NBAS, NCAM2, NCKAP5, NDC80, NDEL1, NDST3, NDUFA11, NDUFA3, NDUFAF8, NDUFB11, NDUFB4, NDUFS5, NEDD8, NEFL, NEFM, NEGR1, NEK2, NFE2L3, NFIA, NFXL1, NHP2, NICOL1, NLGN1, NME1, NME2, NME4, NOL10, NOP53, NOS1, NOSTRIN, NPAS3, NPM1, NPW, NPY, NR6A1, NREP, NRG1, NRG3, NRP2, NRXN1, NSG2, NSUN6, NTRK2, NUCKS1, NUCLEOLIN, NUF2, NUSAP1, NXPH1, OAZ1, OCIAD2, OGN, OMD, OSBPL8, OST4, P2RY14, PA2G4, PACS1, PALLD, PALS1, PARD3B, PARG, PARPBP, PBK, PBX1, PBX3, PCBP3, PCDH11X, PCDH15, PCDH7, PCLAF, PCLO, PCOLCE, PCP4, PCSK1N, PDAP1, PDE3A, PDE4B, PDGFRA, PDLIM1, PDZRN3, PDZRN4, PEBP1, PFDN5, PFN1, PHACTR1, PHOX2A, PHOX2B, PHPT1, PIF1, PIK3R1, PIK3R3, PIMREG, PKM, PLCG2, PLCL1, PLD5, PLEKHA5, PLK1, PLPPR1, PLS3, PLSCR4, PMP22, PNRC1, POLA1, POLQ, POLR2I, POLR2L, POMP, PPA1, PPFIBP1, PPIA, PPIB, PPM1E, PPP1CB, PPP2R2B, PRC1, PRCD, PRDX1, PRDX2, PRELID1, PRELID3B, PRICKLE1, PRKCA, PRKCE, PRKG1, PRMT1, PRPH, PRR11, PRR16, PRSS12, PRSS23, PSMA7, PSMB3, PSMB7, PTMA, PTMS, PTN, PTPRD, PTPRR, PTPRT, PTTG1, PTX3, RAC1, RACGAP1, RACK1, RAD21, RAMP1, RAN, RANBP1, RANBP17, RAPGEF6, RAPH1, RARB, RBFOX1, RBFOX2, RBMS3, RBP1, REST, REV3L, RFC3, RGS3, RGS5, RHOBTB3, RIMBP2, RIMS2, RNF111, RNF150, RNF19A, RNF38, ROBO1, ROBO2, ROR1, ROR2, RORA, RRM2, RSL24D1, RTN1, RYR2, RYR3, SAMD4A, SAMD5, SAR1A, SARAF, SCD, SCFD2, SCG2, SCG3, SCLT1, SCN9A, SDK1, SEC22B, SEC24D, SEMA3A, SEMA3D, SEMA5A, SEMA6D, SEPTIN6, SERF2, SERINC1, SET, SF3B5, SFRP1, SGCD, SGCZ, SGO1, SGO2, SH3D19, SHISA2, SHISA9, SIPA1L2, SIVA1, SIX3, SKA2, SKP2, SLC10A1, SLC25A3, SLC25A6, SLC4A7, SLC60A2, SLC71A2, SLC8A1, SLIT2, SLIT3, SMC4, SMYD3, SNAP91, SNRPB, SNRPD1, SNRPD2, SNRPE, SNRPG, SNU13, SOD1, SORBS2, SORCS1, SORCS3, SOX11, SOX4, SOX9, SPARC, SPC25, SPIDR, SPRED2, SPRY1, SPRY2, SRGAP3, SRRM4, SRSF2, SRSF6, SSB, SSR3, SSTR2, ST6GALNAC3, STAG1, STK3, STMN1, STMN2, STMN4, STXBP5L, SUB1, SULF1, SULT1E1, SVIL, SYN2, SYN3, SYT1, SYT11, SYT4, TACC3, TAFA2, TAGLN, TANC2, TBC1D5, TBCA, TCEAL7, TCF7L2, TENM2, TERF2IP, TGFB2, TGFBI, THAP5, THBS1, TIAM1, TIMP1, TLE4, TLL2, TM4SF1, TMA7, TMEM117, TMEM178B, TMEM181, TMEM258, TMEM33, TMEM97, TMOD1, TMPO, TMSB10, TMSB15A, TMSB4X, TMTC2, TMX4, TNIK, TOMM5, TOMM6, TOP2A, TP53, TPBG, TPI1, TPM1, TPM2, TPM3, TPM4, TPST1, TPT1, TPX2, TRIM59, TRIO, TSC22D1, TSHZ2, TTC28, TTC9B, TTK, TUBA1A, TUBA1B, TUBB, TUBB2B, TUBB3, TUBB4B, TXN, TXNDC5, TXNIP, TYMS, UBA52, UBB, UBC, UBE2C, UBE2S, UBE2T, UCHL1, UNC5C, UNC5D, UQCC2, UQCR10, UQCR11, UQCRB, UQCRH, UQCRQ, VAMP2, VAT1L, VCAN, VCL, VDAC1, VIM, WDPCP, WSB2, WTAP, WWOX, YBX1, YWHAE, YWHAZ, ZBTB20, ZFHX3, ZFP36L1, ZFPM2, ZNF235, ZNF428, ZNF536, ZNF804A, ZRANB3

Column: 44318_2024_206_MOESM10_ESM.xlsx-SCP_GeneSets-FBS-containing_media_vs_stem_cell_culturing_media_SCP_GeneSets
Genes (110): ADAM12, ANLN, ANP32E, ASF1B, ASPM, ATAD2, ATAD5, BCAT1, BUB1, CALCB, CCDC18, CCDC34, CCNA2, CCNB1, CDC20, CDC6, CDCA2, CDCA5, CDCA7, CDCA8, CDK2, CENPE, CENPF, CENPH, CENPM, CENPN, CENPO, CENPW, CHAF1A, CHEK1, CIP2A, CKAP2L, CLSPN, DBF4, DHFR, DIAPH1, DLGAP5, DNAAF5, DNAJA4, E2F1, ECT2, ENC1, EZH2, FANCI, FEN1, FOXM1, FZD1, GGCT, GJC1, GTSE1, HELLS, HJURP, HOOK1, IER5, INCENP, INSC, KIF11, KIF20A, KIF20B, KIF23, KIF2C, KIF4A, KIFC1, KNL1, LRR1, LYAR, MCM2, MCM4, MCM6, MELK, MIS18A, MKI67, MTAP, MYBL2, MYO10, NCAPG, NCAPH, PARPBP, PKMYT1, PLK1, POLA2, PPIF, RACGAP1, RBM38, RNASEH2A, RRS1, RTKN2, RUBCNL, SGO1, SGO2, SLC16A1, SMC2, SPAG5, SPC25, SUV39H2, SVIP, TACC3, TIMELESS, TMEM51, TNFRSF19, TP53, TPX2, TRIM9, TRIP13, TROAP, TYMS, UHRF1, VRK1, WDHD1, ZWINT

Column: 44318_2024_206_MOESM10_ESM.xlsx-NSC_GeneSets-FBS-containing_media_vs_stem_cell_culturing_media_NSC_GeneSets
Genes (108): ANP32E, ARHGAP11A, ARHGAP19, ARHGEF39, ASF1B, ASPM, ATAD5, AURKA, BUB1, BUB1B, CBR3, CCDC18, CCDC34, CCNA2, CCNB1, CCNF, CDC20, CDC25B, CDCA2, CDCA5, CDCA8, CENPE, CENPF, CENPM, CENPN, CENPW, CEP55, CIP2A, CKAP2L, CKAP5, CLIC1, DBF4, DDX39A, DLGAP5, DTYMK, ECT2, ESPL1, EZH2, FAM110A, FOXM1, GTSE1, H2AZ1, HJURP, HMGB3, JADE1, KIF11, KIF14, KIF18B, KIF20A, KIF20B, KIF23, KIF2C, KIF4A, KIF5B, KIFC1, KMT5A, KNL1, KNSTRN, KPNA2, LBR, LDHA, LMNB1, MELK, MKI67, NCAPD3, NCAPG, NCAPG2, NCAPH, NSRP1, ODF2, PARPBP, PIMREG, PLK1, PLK4, PRC1, PRR11, PTTG1, RACGAP1, RAN, RANGAP1, RFC3, RNF4, RRM2, RTKN2, SAPCD2, SGO1, SGO2, SHCBP1, SKA1, SKA2, SKA3, SMC2, SMC4, SNRPA1, SPAG5, SPC25, SPDL1, STIL, TACC3, TMPO, TPX2, TRIP13, TROAP, TTF2, TUBB4B, TUBG1, UBE2S, ZWINT

Column: 44318_2024_206_MOESM10_ESM.xlsx-HDA_GeneSets-ACBI1_vs_DMSO_treatment_HDA_GeneSets
Genes (137): ADCY2, ADCY8, AJAP1, AMPH, ANK1, APLP1, APP, ARHGEF3, ARMH4, ATP8A1, BCL11A, BICRAL, CACNA1E, CADM1, CADPS, CALB2, CD24, CDC42EP3, CDH4, CDK5R1, CELF4, CELF5, CHD5, CHST1, CLCN4, CLUL1, CNGB1, COBL, CPNE4, CSRNP3, CXADR, DACT1, DIRAS3, DLG2, DLG4, DLK1, DMTN, DPP6, DPYSL3, EBF1, ELAVL2, ENC1, FAM217B, FAXC, FGF9, FJX1, FNBP1, FRMD3, FSTL4, GABBR2, GALNT17, GARNL3, GNAO1, GNG2, GOLGA7B, GPR85, GRIA3, GRIN3A, HPCAL4, ICA1L, IGSF9, IRF2BPL, KIF21B, KIF3A, KLHL14, KLHL35, LMTK3, LSAMP, LYST, MACO1, MYT1L, NAV3, NEGR1, NFE2L3, NLGN4X, NLK, NPY1R, NREP, NTM, NYAP1, OPTN, PAK3, PAK5, PBX1, PBX3, PCDH1, PDZRN4, PLCXD3, PLPPR2, PNMA8B, PPP2R3A, PRLR, PRRT2, PSD2, PTPN5, RBFOX2, RGS6, RIMS1, RIPOR2, ROBO1, ROCK1, RTN1, SAMD14, SCD5, SCN3A, SEMA3D, SEMA3E, SERINC1, SEZ6L, SH3BP5, SLC12A5, SLC39A8, SLC4A3, SLC4A8, SOX11, SRRM4, SSTR2, STOX2, SVOP, SYT13, TLE2, TMCC3, TMEFF2, TMEM132B, TMEM178B, TMEM59L, TMEM74B, TOX2, TRIM46, TTLL7, XKR4, YPEL2, ZBTB38, ZCCHC12, ZFHX3, ZFP69B, ZNF568

Column: 44318_2024_206_MOESM10_ESM.xlsx-Differentiating_Neuronal_Genes-ACBI1_vs_DMSO_treatment_Differentiating_Neuronal_Genes_gene_set
Genes (22): ADRA2A, ATAD2B, CACNG8, CEP126, DLG2, DNAL4, DPP6, ENC1, EPHB1, FGF9, GAREM1, LHFPL4, LRRC8B, MAP6, MAPT, MYT1L, NIN, NTM, RBFOX1, SCD5, TMEM132B, TTC14

Column: 44318_2024_206_MOESM12_ESM.xlsx-Western-Antibodies_for_western_blot
Genes (10): CTCF, GAPDH, GATA3, HAND2, MYCN, PHOX2B, RAD21, SMARCA2, SMARCA4, WDR5

Column: 44318_2024_206_MOESM12_ESM.xlsx-ChIP-Antibodies_for_ChIP-seq
Genes (7): CTCF, GATA3, HAND2, MYCN, PHOX2B, RAD21, WDR5
